Paper: PMC4512923
Source: Rummagene, which extracts columns of genes from supplementary tables. Genes are given as human symbols even where the study used another organism, and not in the table's order.

Column: v1.xml-Table_1-Gene_symbol
Genes (14): CPXM1, PRND, RBMS2, LGALS12, POFUT2, LHPP, KLHDC4, CTLA4, LECT2, SLC26A2, FURIN, DHRS11, ARMC6, ARRDC2
